Paper: PMC6482126
Gene lists read by software from the paper's tables and supplementary files (Rummagene). Names were converted to human gene symbols, whatever the organism studied; row order is not kept.

Column: 432_2019_Article_2859.nxml--Specific_surface_markers
Caption: large nucleoli. When cells reached 70–80% confluence, they arranged in a whirlpool-like pattern (Fig. **1**)  The immunophenotypes of hUCMSCs and hAMSCs was analyzed by flow cytometry to study the expressions of specific surface receptor moleculesCD73CD29CD14CD166CD117CD49CD90CD44HLA-DRCD45CD34
Genes (9): NT5E, THY1, KIT, PTPRC, ITGB1, CD34, CD44, ALCAM, CD14
